Paper: PMC5537416
Gene lists read by software from the paper's tables and supplementary files (Rummagene). Names were converted to human gene symbols, whatever the organism studied; row order is not kept.

Column: jhg201738x8.docx-0-Gene
Caption: Click here for additional data file
Genes (6): ST8SIA6, ATXN1, CDKN1C, EXTL3, ANKK1, TBP

Column: jhg201738x9.docx-0-Gene
Caption: Click here for additional data file
Genes (39): BRD8, FADS6, HLA-B, KIAA0825, PLXNA2, ZFPM1, TBP, OR2T35, PCDHA8, KRTAP10-1, ZNF208, SRA1, CD96, THNSL2, FLT4, GART, SON, CCDC177, DNAJC28, EXTL3, ADAMTS6, ARAP3, ATXN3, C9orf43, RPL14, SEC24A, ZNF474, TRAK1, TMEM131, AHNAK2, ADAMTS2, MAML3, DONSON, ATAD2, SAMD1, ZBED6, SLAIN1, TCEA1, IGF2R
